Source: Rummagene, which extracts columns of genes from supplementary tables. Genes are given as human symbols even where the study used another organism, and not in the table's order.

Genes (6): BAG6 GPANK1 PRB3 C6orf47 MSH5 CLIC1
Column: 1471-2105-7-218.nxml--Unnamed_0
Caption: of the presence of every motif in Mk in every gene in Gk. Table **3**  Binary matrix representing the presence of motifs in gene promoters.G1 through G8 are hypothetical genes and M1 through M5 are hypothetical motifs. A 1 in cell (i, j) indicates the presence of motif Mj in the promoter of gene Gi. A 0 indicates a corresponding absenceG1G2G3G4G5G6G7G8

Paper: PMC1513260
